Source: Rummagene, which extracts columns of genes from supplementary tables. Genes are given as human symbols even where the study used another organism, and not in the table's order.

Genes (15): COA3, COA5, COA6, COX10, COX11, COX15, COX16, COX18, COX20, LRPPRC, OXA1L, PET100, PET117, SURF1, TACO1
Column: ijms-25-03814.nxml-Table_1-Human_Protein

Genes (14): COA3, COA6, COX10, COX11, COX14, COX15, COX16, COX18, COX20, OXA1L, PET100, PET117, SCO1, SURF1
Column: ijms-25-03814.nxml-Table_1-Yeast_Homologue

Genes (18): COA3, COA5, COA6, COX10, COX11, COX14, COX15, COX16, COX18, COX20, LRPPRC, OXA1L, PET100, PET117, SCO1, SCO2, SURF1, TACO1
Column: ijms-25-03814.nxml-Table_2-Assembly_Factor

Paper: PMC11011759
